Gene lists read by software from the paper's tables and supplementary files (Rummagene). Names were converted to human gene symbols, whatever the organism studied; row order is not kept.

Genes (380): PIKFYVE, AP1AR, HERC2, LRRC7, KDM1A, XYLT1, IL17F, PRKAA2, FCHO1, CHORDC1, TGFB3, MAPK4, PDE4B, GPAA1, METTL2A, SPPL3, OR52N4, RAB4A, CHST6, MYL9, STX3, RFWD3, ANXA7, ADA, IL4I1, ISL1, LRRCC1, PRICKLE1, NKX2-5, ZNF746, PARK7, HLA-F, SPAG5, PIP5K1A, TOR1A, PSMD6, WNT8B, SLC5A2, BECN1, BMP5, NPHP4, FHL2, USP45, MUC1, PRKX, MARK2, H2BW2, GDF10, SELENOS, CTLA4, WNT5A, DNMT3A, EXOSC1, ADGRB2, PRR5L, RS1, ATP6V1G1, ESPN, OR51V1, ANO9, CHST11, SLC39A4, AHI1, RAC2, RNF212, DRD1, GUCY2C, HNRNPK, PRKAR2A, FAP, MTSS1, KCNB2, SNCA, CYGB, APOD, FXR1, SENP6, NPM2, SEMA7A, STAT5B, CHRNA9, ATP6V1E1, RPL39L, SYNGR1, EPHB2, SLC37A4, EXOC4, C3, PRDX5, OR1G1, SLC9C1, GNB1, CAVIN1, BORCS8, EIF2B2, MAP3K12, SCX, RNASE10, ACACB, ADORA1, TAS2R1, NUAK1, EIF3H, BRSK1, PARD6A, PAG1, DRD4, PRKCH, ROCK2, ANKRD27, CDC14A, EDA, DIS3L2, EGFR, SLC4A11, MYO1D, ACTR3B, RBPJ, SSPN, MYPOP, EZR, TPO, SLC22A12, CHKB, SUCLG1, SMC5, SRPX, RIPK1, LBH, OPHN1, NEUROG2, ABHD5, EPHA3, TGFBR1, PTPRZ1, ARHGDIB, MAPT, WFDC5, PLIN3, RORA, CNOT3, CPSF1, ZAP70, NFE2L2, MRPS24, CCAR1, PIAS4, S1PR1, ABCG2, ENPP2, TUBA1A, SPTAN1, REN, FBXW7, POLR2J, IVL, SPP1, SPRY3, TUB, SPINT1, GPR65, CANT1, MAP3K14, SELENON, HRAS, COBL, CHMP4A, NFKBIA, ANAPC4, KDM2B, BRAF, PYCARD, H3C6, CYBB, OPRPN, TXNDC5, ITGA8, BLOC1S2, TNIK, IHH, CACNB2, PLA2G4F, THOC5, ERBB3, CYFIP1, ACAD9, DGKI, COL5A2, CCL20, DKK1, ADPRM, IL25, BMP4, ACVR2A, TRNAU1AP, LEF1, ATXN10, HNF1B, RAB3GAP1, CRYZL1, CDK13, MAP4K4, TRPV4, PI4K2B, ANTXR1, CCDC85B, TNFSF18, MEOX1, RGS22, NPNT, SPINK13, ABHD10, ATP2C1, KCNH4, TGIF2, EXOC1, RNF41, DDR1, MBOAT7, BTN3A3, DPF3, GNA13, DHRS2, SFN, OBSCN, ARFGEF1, NRL, SCN7A, KNSTRN, PIGU, KLHL22, MAP1S, SEL1L, ITGA3, SSH1, FHL1, SCRIB, MR1, CSRP1, TRIM37, PRKCA, SUPT3H, HEPACAM2, H1-0, ITGB4, IRX3, CYB5R4, WNT3A, PIGK, PTPRM, TRPA1, MRPL4, GNAQ, ADAM10, PRKCI, ASCL2, ATF2, PTK2B, POLA2, AXL, FES, FAM161A, LY96, NRG3, HMGCR, PCYOX1L, CDC45, APPL1, PLCB4, NEK8, DCLK1, DEFA1, DAB2, SPIRE1, ULK1, KRT76, BBS2, BBS12, HAPLN2, KCNJ3, ASS1, NR1H4, SLAMF1, GRWD1, SLIT2, MT1E, IL6ST, FAT4, SCUBE1, CPNE1, DZIP1, NAP1L3, ACTR3, GALNT2, AKT1, BST2, PTCH1, GNAI1, FGD5, TBKBP1, FGFR2, PPP2R1A, CRX, RPL28, RITA1, DOCK8, STAP1, SRI, BDKRB2, H3C10, OIP5, NR4A2, ZC3H11A, SLIT3, EPHA7, MYCN, NHLH1, SOCS6, PFN1, MRPL43, IL1RAP, ETV5, PRIMPOL, ARHGAP35, MAP3K3, SCNN1B, KIF20B, PDE3B, TCF7L2, VANGL2, SERPINA3, FGFBP1, ANGPTL3, CASQ1, CBR1, RPS27A, SCGB2A1, HNF4A, NDUFAB1, YWHAG, PLVAP, PRKAG2, SUN2, ADAM9, PPP1R10, RRAGC, THOC3, B4GALT1, TOM1, MRPL18, IL4, NME1, IPO5, GPR6, IRF3, VAMP3, ATP7A, FGF23, IQCF1, PIBF1, FLRT2, HCN1, VAMP7, USF3, DNM2, RXRB, TAF5L, KLHL1, WASHC1, WAS, NEURL1, FKBP4, KIN, SERINC1, SLC6A20, PLXNA1, AKT2, RHBDD1, INPP4B, IFIT3
Column: pone.0200003.s006.txt--Unnamed_430

Genes (379): KRT14, CDT1, TERF2, CETN2, NUBP2, TBR1, NDEL1, STX1A, PWP2, L1CAM, SLC20A1, APLP1, USO1, AGT, RAB1B, ASPM, SOX9, MAP1LC3A, CPTP, SPARC, AQP8, GH1, GATA5, ARRB1, RC3H2, CDK7, P2RY1, NHLRC1, VPS4A, DNAAF1, MAOB, TUBAL3, MT1B, A1BG, SASH3, TP53, KHDRBS1, INPP5E, FICD, MMP23B, HES1, WASHC5, PITX1, GLI2, PRKACA, TUBG1, ACTN2, SYT1, OR8S1, AVPR1A, WDTC1, GPX1, KRAS, BPIFA1, P2RY2, LRRTM1, MAPK3, ERCC3, ORMDL2, SLC9C1, HMBS, TRIM37, GRIN2D, CACNG8, LAMTOR4, DIRAS1, BMP5, SYT6, MAP3K4, ADAM17, CABS1, PDGFA, MAGED1, SATB1, PARP9, ACADSB, KLHL15, SNX9, CALM3, SHH, FCRLB, TRPV4, GPRASP3, CTNND2, MPP1, CCR6, WWC1, PCSK2, PHF21A, COL16A1, APBA2, PTGDS, TRIM24, NOL3, MAEL, LTBR, CD86, RAC1, HPGDS, USP22, POU5F1, SPHK1, ATP5MC2, INHBE, JUN, SPPL3, RB1CC1, E2F7, HNRNPM, GCM1, RASGRF1, AGO4, RNASEL, NUP62, CD40, ACTB, CCR4, CNTN2, FGFR2, SPIRE2, PRKAR1A, BLOC1S1, PSMB5, ROBO3, NOTCH4, H3C2, CATSPER1, CRY1, NDUFAB1, LRFN1, TUBE1, TRMT61B, CCN2, KRT8, RNF168, TCTN2, ADORA3, G6PC2, TNKS, BCL2, PDE6B, NMU, H4C13, HDAC3, SMPD3, ADRA2B, CXCL8, AP4E1, ASB17, OR52N5, GAS2L2, SSH1, PANK4, KRT76, KCNE1, MICALL2, UGGT1, PHB1, TACR3, STAU1, NSUN2, S100A9, CRADD, CPA3, TRIM17, SRC, OR52D1, EGF, OLFM1, CALM1, SLC9A1, STK25, IFNA4, GPRC5C, TPBG, CELSR1, EEF1B2, HEYL, CSPG5, CNOT6L, OCSTAMP, CHAC1, ZNF365, CAMK2A, FOXF2, NOM1, PDCD1, GABRA3, RAP1A, PRPS2, DLG1, HHIP, VKORC1, BMP10, FOXM1, VAMP8, ELOA, LRRC66, GNB2, CHRND, RYR1, RPL22, SLC26A1, TACC2, ATXN10, IMPDH2, MAP3K7, SERPINB5, ID3, OR6X1, ALPK2, RAN, CD151, GC, FKBP4, PSMB10, ANXA1, GPLD1, HLA-E, CHAT, RXRA, AP2B1, MYADM, SLC6A14, SLC4A11, NR1D2, IFRD1, NCOA3, CGGBP1, APOA4, CDC25B, SRP9, CCNB1, RAB3IP, AP2A1, GGTA1, CASQ2, ADARB1, NUP42, PF4, DAZ1, SLC26A2, NGF, VAC14, FAF1, ENSA, MRPS28, ITGA1, S100A12, MESP1, LSM7, PLXNC1, NOL6, SGSM1, SALL2, AQP6, NKX2-5, CTBP2, SAMHD1, EHMT1, BCAP29, RPL4, POLR2G, APOBEC1, MYL12A, TMLHE, MRPL18, CCR3, CXCR1, SMAD2, PCBP1, CAMTA1, CD34, RAB29, ATG3, WNT5A, PSMD9, PTGES, NAPSA, NRP1, FLRT2, MX1, ADD2, WHRN, MAPK8IP1, LEP, KIF16B, NID1, MDFI, MRC1, C7, IL4, UBA52, KCNJ6, TFAP2E, IL13, PDE6G, HNF4A, ZNF195, CREBBP, FGFR3, CILK1, QRFPR, YES1, NOL12, VPS36, ABCG1, ROCK2, GFM1, FAP, IRS1, TXNDC12, SUN2, FADD, MTMR7, ARID2, KIF2B, TOMM7, TGFB2, IFNLR1, H2BC13, DPEP1, SALL1, BHLHE41, KCNA2, SNCG, FGFR4, NABP1, PSME2, IFT88, IRS2, INO80E, RFC4, FRMD7, PTGDR, BAIAP2, ARRDC2, GAPVD1, ATRAID, HTT, NDUFA9, PPP1R15A, RPL14, STMN1, KDM5B, SEMA3C, CDK10, ASNSD1, PKN1, GLI3, CP, PRKD2, GNAS, CPS1, ARHGAP21, ADCY6, TRIP11, TSEN2, AIFM1, NUCB1, NRG1, EREG, PSMA2, NF1, CD4, STX6, RALB, PLSCR2, PAX2, C5, PRKCB, CERS2, SRGAP2C, EPC2, RAD51D, CPA1, DMAC2L, KIF4A, SREBF1
Column: pone.0200003.s006.txt--Unnamed_431

Genes (382): ATP5MC1, COPS8, FGD3, DDR1, WNT3A, DAPK1, CNTN4, HDAC4, NEFH, PPARG, MTRF1, KPLCE, P2RX7, PNPLA5, MAPK3, IFNA21, CDC7, MAP2K1, CHST1, TBC1D14, GATA1, NKX2-1, MRPL14, POU3F3, MX2, SLC1A1, IKBKE, CPNE9, IL36R, PRPF6, MMP16, RAB20, ASH1L, PTGES3, HIP1, CSTF3, ENPP1, KCNA4, SCT, ATP1A4, GLRB, ANXA4, GRK5, MEN1, SOX4, CAPRIN1, ETNPPL, HPR, TGFB2, MEI1, GTF2H3, OR10G6, DNAJA1, SGMS2, CRYBA1, SEMA3A, ATP6V0A1, KIF4A, GALNT2, THUMPD2, NPR2, BCAS3, KRT80, RHCG, NABP2, SERPINB2, UQCRHL, NCK1, RACK1, WNT2, GSK3B, MAD2L2, OASL, FABP7, AK2, H3C2, PCGF6, EPM2A, H1-3, RDH16, PSMC2, CSPG4, BRD8, UCHL3, PDE5A, CYP2U1, DLG1, CNGB1, CD36, CNOT3, CDK11A, DAO, PRXL2A, PDGFRA, TOPORS, TRADD, FOXO4, AHR, DSCAML1, IDO2, RPL7A, KRT7, POU5F1, GNG5, DGKD, THSD7A, H3C12, MAGT1, TMEFF2, AKR1C4, FGD1, WNT7B, YWHAB, DMC1, NDUFS7, LPAR1, RFC4, BCAN, NCSTN, CDC42BPG, NPC1L1, MSH3, MTOR, SLC25A28, APBB2, OR13C4, ZKSCAN3, BARD1, LDHD, DMRTA1, ATG3, TP53, CREM, GRB14, ANGPT1, FNIP1, PARP3, SETD3, SMAD2, DUSP22, SLC35B4, CXCR6, ARPC2, LLGL1, HDAC2, PIAS1, GUCY2F, RAB8A, IQSEC3, ZNF219, GPR143, MTFP1, FASTK, CCL4, RTF1, SREBF1, CALM1, EIF4G2, ZDHHC3, IRAK2, TMC1, TTL, PLXNB1, PCYOX1, GAB1, PARP1, RPL9, OR2G6, COQ9, LAMTOR3, TMEM74, WASF2, NDRG4, PADI1, TLR2, RPS11, RASIP1, LINGO1, HOXA3, ACACB, MC1R, MBD5, H1-1, SYNJ1, TIAM1, MPHOSPH6, AKT1, RBFOX2, AARS2, OR52N2, NACC2, EIF5AL1, STX7, EGR3, CBLN1, ATP6AP1, ITIH4, PTEN, ERLIN1, BIRC3, MYO1C, ATG5, UCHL5, LILRB1, CHRNA3, FLNA, IL24, GFRA2, PARP4, EMP2, EZH2, PKM, LRRC7, RAD51, GMEB1, RPS23, SEMA3C, ECT2, FKBP1B, RNF8, MMP10, HDAC8, SETX, HSD11B2, ZMYM1, PTPRC, OPTN, PSPC1, MT1G, TBC1D19, JAM2, DAB2IP, WDR1, AKAP14, TRMT61B, JAG1, PRDX3, RPL38, AANAT, NTRK3, CHORDC1, AURKB, DHRS12, TBX1, TUB, H2AZ1, OGFOD1, AKR1C2, PUM1, KLHL3, LRRK2, CCR5, TRIB3, CEP250, DGKI, TNFSF15, GABRB3, FZD3, CFB, ECHDC3, RPS3, ARL13B, IRF1, FSHR, B3GAT3, STX2, CCDC116, LNPK, EPS8L1, GPC5, RTN4R, KL, CDK5, ANXA3, CCL25, OPN1MW2, SNRPG, DDHD1, TBC1D10C, F12, GABRB1, DUSP12, SLC8A3, SOCS3, FGF18, APOH, OSR1, JAM3, EPHB4, CLK3, NCKIPSD, TSPY1, PIDD1, KRIT1, PLXNC1, SLC25A27, ADM, SRSF2, SLC9B2, CCL24, NLRX1, TBXT, FUS, DYNLL2, WDR33, TAS2R10, ABHD6, CASP8AP2, GABRD, NRXN1, BIRC2, UBE2K, ETS1, ZFPM1, RNF180, FCGR3B, CLDN5, FZD4, RBM4, CD151, EIF2S2, IFT38, MYO1E, GNGT2, ZBTB7A, S100A8, SLC30A8, CPS1, ZFX, BRD7, OR7D2, SLC6A18, CXCR1, NKX2-5, SGTA, ATP1A2, CYP27B1, BMP8A, PAX6, TMEM33, TERF2IP, SCN11A, AK7, COMMD1, RSPH1, ADCY7, BCL3, NDN, MTAP, IMMP2L, SNCA, DMBT1, DNMT1, SMOC1, ZNF451, PRKACA, CHN1, BDKRB1, PIP, MBTPS1, ILK, AKR1C1, CX3CR1, ST6GALNAC5, CUL7, PTK2B, RNF125, SERPINE2, SCN2A, EPHA5, SCARB1, TUBGCP4, PSEN1, RELN, RILPL1, BDH2, RHAG, NUMBL, EIF2AK2, ZFP36, RUNX2, DCAF12
Column: pone.0200003.s006.txt--Unnamed_432

Genes (380): INPP5J, GPS1, PRKN, TBC1D30, CAPN10, SELENOS, CRISPLD1, HBE1, HERC5, RGS14, TUBGCP2, MEF2A, PTGER4, CDK5R2, CRP, PERP, KLRF2, H3C14, PPP3R1, SETDB1, SLITRK5, ARHGAP11B, EXOSC1, DEFA3, ORM1, INPP5F, KLK5, MDFIC, SGMS2, SH3BP5L, TMC2, NEIL1, SLC51A, CAD, SLC26A9, ABCA5, CEP44, WNT10B, STRA8, USP32, FGF17, YWHAZ, PIN1, SSTR5, TAF12, CCL3L1, MUC2, LEP, MIP, KLHDC3, TNFRSF12A, NDUFS6, CALCA, OR5B2, POMC, WASL, CFAP410, TAOK3, ULK4, PTGDR, INTS4, SLC12A5, RPL13A, HEXIM2, CDC42, CFP, TCF15, SNX9, SPRED1, BEX3, F2, CHST2, FBXO31, SYT2, RPL30, ABCC9, ING4, ST14, VEGFA, FGF8, PIK3CG, MCL1, OR4B1, EEF2K, SLC37A4, FASLG, SMAD4, VAMP1, SYT1, IRF3, CATSPER2, ASIC5, IL12RB1, RGS7, TIE1, DAZAP1, EPAS1, CCL26, BCAR1, MRPL43, APCS, OR2T12, KIF2B, CDA, SORT1, PRIMA1, SMPD1, ATP1A2, PICK1, PEX1, IFNA16, CHSY1, CCL5, BBS4, PRPF31, DENND2B, IKBKG, TADA2A, CATSPER1, SCN3B, DRD4, YWHAG, CYLC1, PTK7, UPP1, PDE4A, PCDH12, HPSE, SDC1, CPT2, EFNB2, LHX9, IFNA7, FOXA1, FYB1, TIMELESS, IRF2, SC5D, GCLC, ID1, AMD1, SERPINA1, UBA52, KCTD10, P3H3, ATG101, ANLN, TBC1D1, IRF2BPL, LYN, SNAPC5, SIRT2, CYP21A2, NME9, CALCB, FOXH1, MYL7, SPATA31A1, RAC1, CLCA2, PMS2, RBM22, C6orf120, LSM2, MAEL, PKD1, ZBED4, RBCK1, PSME2, SLC12A8, CYP3A5, ENO2, NTF3, SGMS1, LEPR, DDR2, CLP1, H2BC11, SRPRA, INHA, BLM, SMARCA4, EMD, SOCS2, C16orf89, DDX3X, TAT, BMP7, SPN, CHAT, APLP1, ARHGEF39, LDB1, MRPS28, IL18R1, TMPRSS6, EVI5L, PIK3R2, SPHK2, SPTB, CAV1, NUBPL, LEF1, GOLPH3, EFNA1, LRP5, LRRTM3, TNNI3, KRTAP3-2, CETN2, GABRG2, NEK9, DPP3, DUSP22, NEU4, RAP2A, MYH10, MYD88, PPP5C, SLBP, HHIP, MAPK3, ASXL1, RREB1, ATP6V0B, BKGD, UTP23, TINAGL1, MYO1B, CXCR2, FUS, CHRNA3, ARHGAP35, CAV3, BRCC3, MVB12B, CTSV, CLINT1, DDB2, SHC1, H2BC21, TRPC5, TPI1, PARD6A, TUBB1, SIX1, PAWR, ZGLP1, MYBPC1, TOR1AIP2, DISP1, FLAD1, MAP3K10, ISG15, AP3S1, METTL1, MYH15, RARS2, SPINK7, LINGO1, MYLK3, RAB14, DGKG, SMO, PPP1R9B, ATP7B, APOBEC1, HEY2, WNT11, SOS1, OR52E6, UFD1, RPL27, RASGRP1, CLCN3, HLA-DQB1, C1QBP, MMP13, NR6A1, PIBF1, CORO2B, AP2A1, EVC, PLPP3, LST1, VDR, OPRL1, OXT, ZEB2, ADCY3, TNFRSF1B, KCNH2, CPNE3, GRID2IP, PLSCR3, RAF1, LNPEP, XBP1, SYNJ2, CCN4, PCDHA8, OR2K2, EHD2, HOXA5, RPS8, IFI27, AGAP2, FOXP3, RPTOR, CNR1, POLR1F, PAQR9, LHX1, PRMT1, ANGPT2, IKBKB, PDE4C, LMBRD1, UTP3, IFT54, DHFR, TALDO1, NEU1, SCN7A, SLC1A2, POLR2D, EPS15, GDF11, PDE7B, ODAD1, NUP58, GABRA1, PDYN, TRIM6, HADH, LMTK1, PROC, RAB3B, HSP90AA1, SOD2, WFS1, SPACA3, NME2, WT1, LAT, GUCY1B1, FFAR3, ACLY, PINK1, FEZ2, GRIA1, MRPL27, SND1, PAPLN, DEFA1B, LCK, VKORC1, AUH, CRYAA, OR10AC1, PSMD14, NUDT14, NT5C3A, CHMP6, FIBP, CIB1, CD1B, KLK6, RACK1, KCNJ3, KIF14, CRHBP, NSF, RPS19, DMD, MSRB2, THY1, ELP4, MTTP, OR11G2
Column: pone.0200003.s006.txt--Unnamed_433

Genes (374): GLRB, CCL23, NLGN4Y, KLK1, AGAP9, NFAM1, MCOLN3, IFNA7, RAB5A, OSGEP, PSMG2, TCAP, ABCA7, FCER1A, IFNAR2, BAIAP2L2, SYT1, MYBL2, MMP16, CRYM, BAD, OR56A4, SLC36A4, NME5, NUP210L, CSNK1G2, CYP24A1, TARS3, GPR35, TRIM27, CHPT1, CSNK1A1, GALR1, ACMSD, TBX18, TGFB2, EFNB1, TCF12, HSPA8, APOA4, MCRS1, CRB1, MAP9, ALG5, NSMF, KCTD4, PIGG, TWF2, NFYC, NEUROD1, HYAL2, GDF3, BMPR2, XCL1, UBE2B, ATP2B3, ORAI1, RHOA, ATP6V1C2, OPHN1, U2AF1, RARG, CD276, ERCC2, DCXR, ANXA6, TRRAP, COMMD1, SPAG16, ITGB3BP, BIN1, WNT7A, PDIK1L, HNF1A, SNRPD1, PRSS8, CDC45, ATP6V0A2, SMYD2, CXCL10, OXT, IMPA1, NALCN, CCR7, SYT2, GALC, GCNT7, UGT2B7, C4BPA, UQCRHL, FGB, KRTAP4-4, C1QL4, CEACAM5, WNT9A, GDF7, CLASP2, LRRC24, NDST3, BAG5, SPRY1, PRAME, NME1, CYP1A1, TRIM71, NTN3, PLA2G3, UBE2V1, CHRNA9, TP53, PIP5K1A, CKS2, SLC25A24, BCAR3, ACAP1, HAPLN2, NPTN, TSSK4, NLRP10, PSKH2, RAMP1, PGLYRP1, NEU1, RXRG, PTK2, CYTH1, RNF223, SPHK1, BRK1, THPO, NFRKB, ASPH, BARD1, KCNJ9, ARPC3, PKD1, SLC12A3, KIF2A, CAMKK1, ANKRD1, HRH4, UGT2B4, IL10RA, SPMIP6, BLMH, PDK1, IRS2, ENSA, TEX12, CSNK2A2, CBX1, TANC1, SMPD1, ZP3, JAK3, DRD3, GABRR3, FGF8, CA6, PDF, SLC7A5, SF3A1, TACSTD2, TNNT1, RNF217, LMO4, EREG, STAM, GOLGA2, MOK, NLGN2, RPS7, BMAL1, CDC73, DNAH3, COX6C, PDE3B, BIRC7, WASHC1, RRAS, CD79B, KDR, TGFB3, BYSL, ATP6V0A1, HS2ST1, SLC26A2, ZEB2, RNF170, GNPTAB, MGST1, NOS1, ZDHHC8, TC2N, COL4A3, TAF9B, PTGER4, DNAJB6, PRL, ATP5PO, CSF1R, SLC11A1, UCP1, MVB12A, TUBB4A, GABRR2, DMRT3, MCL1, MRC1, RERE, YARS1, RPGRIP1L, GSN, KLF4, OR5V1, SMG1, EPHB2, NFATC2, DRD2, KMO, LRIG3, PBLD, SSTR4, XRCC5, CHCHD1, LYN, RAB7B, MAP3K7, AHCYL1, USP9X, ZNF354A, CCL5, PACSIN1, ERCC3, PSMB1, LIFR, BDKRB2, RNF144B, CASP2, CALM1, OSCP1, FGD2, KRT32, HTT, NF1, NR4A1, POLD1, KLKB1, SLC39A12, EPRS1, SLIT3, CREB3, KCNA10, CBY1, PMVK, HCLS1, SRP68, ETV5, PAX2, L2HGDH, IL1RAP, SOX8, NPEPPS, SOX4, EFNA1, CRHBP, FOLR1, STK32C, DHFR, DHODH, MPI, PDGFRA, OPA1, SPRED2, PIBF1, RADIL, GADD45B, TRIM6, NCOA6, MUSK, METTL25B, TMIGD2, DAB1, AHI1, RXRA, IL7, MAPKAPK3, EXT1, GAS2L1, CDC14C, CLN5, GPR161, PPARGC1A, ATP6V1E2, LILRB1, FAAH, PLAU, SRC, CYLD, JAK2, IGFBP4, SSTR2, CXCR4, FOS, GNA12, CSNK1E, NR1H3, IL23R, CLASP1, PIK3CD, BIRC5, SDK2, ADAM9, TEAD4, CRISP1, SARAF, ITGA3, FOXJ3, RAB27B, CHMP2A, INTS4, TLR4, BRMS1L, SKP2, CACUL1, PNKD, TDRD9, NCOR1, TXNDC5, NCK2, ATF1, PPP3CB, RAC1, PIP4P1, CCDC22, TRAF2, DDIT3, SUPT6H, SS18L1, TERT, CXCL6, BMP2, CACNA1B, OR52P1, MRPL51, HDAC6, PDE4A, DNAJA1, LAMP1, RAPGEF2, SLC11A2, CPS1, CARD9, OR52E8, CTSS, LCOR, PIK3R2, CCL11, PITX2, ATF5, PDX1, NDEL1, CDKN2A, ZAP70, ENG, ALAS2, VEGFA, MTA3, PRAMEF6, CEP295, LSR, EGF, ARHGEF6, CCDC86
Column: pone.0200003.s006.txt--Unnamed_434

Genes (374): MYC, HR, OR2B6, ATP1A2, GZF1, MTERF2, ADM, DEUP1, GATA1, CXCL16, NR1H2, EVI5, POLB, PDCD5, TNNI3, EPHA1, DDB1, ECT2L, POLR1C, AHNAK2, NUP62CL, LRWD1, ZPBP2, NTN1, KIF18A, MYO1C, POLR3D, LAMA2, POLR2B, SKIL, CTHRC1, PIK3R1, ANXA5, BCL2, ARHGDIA, OR4C15, PIK3R6, KCNIP1, NDUFB3, PIM3, USP3, BBS9, P2RY1, LITAF, DCN, ANKRD7, HBEGF, UBE2V2, WNT2, XYLT2, MYH15, PDE1B, OCA2, PLPPR4, CYP26A1, VTN, RAB40C, PPFIA3, PAX8, FBXO25, CPNE3, SKAP1, GEMIN8, MYH11, NTRK2, OCLN, DRD1, POR, TPPP, ASCL1, USF1, FAM161A, VAT1L, CATSPER3, SYK, C1RL, RASEF, BCR, NCOR2, KCTD17, CD46, RUFY3, RHOF, NPY2R, PIF1, ATP6V1E1, BOD1, NF1, COX5A, NLRP3, CCL26, RPS10, INPP5B, RHBDD1, ZNF385A, CHRM2, PPP1CC, DNAJA3, CACNB4, MYO1B, IGFBP5, FGD2, CHD1L, SEMA3F, FRY, AURKA, NCAM1, SYNJ1, PRAMEF10, TCEAL9, CNGA1, DMRTA2, GJC1, NDUFS1, LYN, CD109, NR1D1, SHROOM3, MAPK1, RABL2B, LGALS9, STMN2, DHCR7, PTPRN, CLTRN, OR9A2, SCAMP1, WNT9B, WNT3, TIMP4, KCNE1, CNGA3, SPINT3, ATP5PD, PROM2, CLSPN, TGS1, PSMD2, PTPRA, PRKD3, IL15RA, MAP2K7, BBS2, XBP1, NUCLEOLIN, EDN1, PPP1CA, CDC20, PPP3CC, SLC1A3, SPAG1, CHST8, RNF2, KDM5A, VPS37C, HLA-F, AR, TPRKB, TNRC6A, EIF5AL1, ITGAV, TNFRSF21, LATS1, TIMM44, PODXL, FN1, UGT8, ATG5, ANAPC7, GABRP, PDGFRB, MTPAP, RNF125, PARD6A, NDUFA13, FGFR2, REST, MYCBP, LRFN5, CREG2, TRPM2, FGFR3, SRSF4, ZMYND11, PRRG3, CUZD1, SLC39A6, TMEM9, TCF7L2, COL15A1, NAB2, TBCD, C19orf12, DLC1, PSEN1, MED1, DTWD2, OTUD5, TWIST1, CD300A, TNFRSF11B, INSL3, AQP11, ATP5F1E, MRPL38, RAF1, IRAK3, BMI1, PRKACA, PIK3C3, ANO7, SLC39A8, PTPN22, URM1, STXBP6, CKMT2, CCL20, MED12L, PDLIM2, DNAH11, FOXP3, STK11, SPIB, GALNT2, WFS1, PDGFB, EPHA7, ABI2, RIMS2, SETDB1, ADAM28, OR2G2, PLA2G12A, PFKFB2, SCN2B, SPRED1, THOC3, F2R, FGF18, BATF2, C5, CRIP1, SFN, ASPM, CDC37, GATA3, NDUFA3, TNNT3, PRCP, ARHGEF2, MAPK3, RAPGEF2, HOXB5, HLX, ATP6V0D1, CACNA1G, SMAD3, ANKZF1, USP45, CENPH, RARA, CCNE1, ZBTB16, IFNLR1, PIK3R3, FGF4, GLRA3, CCL2, CNTN2, ADH5, NCOA1, SDCBP, VPS52, RNF11, ULK2, MYO6, UPF1, KRT40, SYT7, CD8B, ESRRG, FHIT, SLAIN2, GPD1, ITGB1BP1, MYBL2, HTRA2, BCL2L2, SLC8A3, HGS, TSKS, GPR12, ITIH3, PEX3, ACSBG2, RIOX1, ELMOD2, MMP12, ABCA12, CORO1A, AMER1, MTFMT, MIS18BP1, CPAP, AGBL4, LEP, CPNE1, SLC14A2, CLCN4, ZFP41, CXXC5, MAP7D3, ADORA2B, OR52E4, METAP1, TRIM24, RAB11A, SST, ZFYVE27, TCF7, PPID, E2F1, STYX, CTSC, APOBEC3C, ATRX, RPS27A, CUX2, GRN, RAC1, PLK5, TOR1B, LAMP3, UGT1A9, LIG4, HDGFL3, TESC, NNT, SGPL1, FOXP1, P2RX1, RREB1, GP6, CCL19, GSTP1, CDK5, KCNH1, BMP4, IL33R, EGR3, ETS1, ARF1, CREBBP, XAF1, OTX1, NRTN, SLC25A48, FOXN1, IFNA10, NEGR1, IMP4, PIP5K1A, EIF2B1, CCHCR1, KNL1, SPTBN5, SLITRK2, UQCRQ, MAP3K12, AACS, TMOD3, SEMA3D, AVPR1A, OR7C1
Column: pone.0200003.s006.txt--Unnamed_435

Genes (372): SRPX2, SPTSSB, IFT56, TRPV4, NTM, SLC44A5, TRIP10, FIS1, NRTN, RAB11B, CDKN2B, MLST8, RPL27, USP45, RPA3, MTMR3, COL5A2, COXFA4, TCF12, PIGL, ZBTB14, MTMR9, RBPMS, LRRC17, ATP6V0A4, PTH, CCL13, CCNI, UBXN2B, GLRA3, FGF2, JADE2, IL7R, AGER, OR2T1, DHX34, SOX15, PCGF2, CLN5, CD9, SPRED2, COPS4, WDR74, PHC3, CLIC4, CCL8, TRPV2, MRPS28, TLR1, TGFB1I1, CACNA1B, OR4K14, SOCS3, EPHB1, MAP4K5, CD63, ZFAND5, ARRB2, EPHA5, APC, TERF1, DUT, DBT, TP73, ATP6V1E2, UTRN, AKAP13, CCN2, CREB3L2, FGF14, BRCA2, BAK1, MBOAT1, ISL2, SPO11, APOA2, HTT, OCRL, NPAS4, SCN3A, PSMC6, TBC1D5, MEFV, NSG1, MPPE1, AXIN2, RPS5, NFRKB, LAMTOR5, CAMK2G, OXTR, NAPA, HLA-DQB2, PKD2L1, MYL4, FEV, UBA52, DRD3, LATS1, OR10G8, FZD7, CXCR3, REV1, ASXL1, HMGCR, PSMB3, GRN, CAMK1G, KCNA7, FCN2, IL18, NGF, PSMA8, LCN1, NFE2, BAD, PRLR, NPM1, P2RY11, KCNQ4, NRBP2, OR56A3, GAL3ST1, SLAMF1, FBXO31, NPNT, DNAH1, ADGRG4, AURKA, PTCH1, FOXN1, TAL1, TWIST1, FAF1, CAV2, DGKE, RPL13A, SRC, CDC73, CDKN1A, HTRA2, DYNLT1, HTR2A, KCNQ5, PIK3R1, HLA-DRB1, NLRP3, CALR, WAPL, PPP1R9B, TPR, TCF7L2, HEY1, CCL18, CD2AP, TBC1D10B, SGCE, TIAM1, NTRK3, VRK3, PIAS1, UBQLN2, SIRT6, RAB11FIP1, ATG3, RAB1A, MBTPS1, MT2A, TAF11, LATS2, FKBP1B, PALLD, CP, RNF19A, PLK4, RAD9A, ETV2, SPARC, GJA1, LAGE3, GDF2, RILPL1, PDE4B, VEGFA, RET, ANGPTL4, MAPDA, CCNB1, ANOS1, CPEB1, GNB5, INTS8, RBP1, RPL32, PKNOX1, KCNMA1, SCARF1, WDR33, LRP1, RHAG, MGMT, PML, MAPT, NEK6, MYH14, HES5, PALM, SUPT4H1, PRDX1, GATA4, DVL1, SLC45A1, KCNQ1, PTPRK, SERPINC1, CHD5, KCNAB2, ASNS, PARP1, ERAL1, ATG7, DNAH11, PLK3, SNF8, FBXW7, TIRAP, VASN, CLK3, HMGN3, SAP130, TRDN, SMAD3, ABHD2, CILK1, OR8U8, SGO1, USH2A, MDH1, CDC50A, KLHL12, GPC2, RPL39, SULT1A3, PRODH, MRPL42, CSK, SS18L1, LILRB1, CDC26, MEN1, MMP13, RARRES2, VCL, SGK1, SRGAP2, CHN1, RTP2, OVOL2, IFFO2, PIGY, ACVR1B, SYT4, PDCD10, MPND, MYF5, TOR1A, CARD10, MTG1, KIF20B, EDN1, ITPR2, RAB7A, PTAFR, PPM1F, TLR5, VDR, ATP6V0E1, CLCN5, B4GALNT3, SLF1, AKT1, PLPPR1, ABCA1, WNT8A, KLF4, SIRT3, HMGCL, RARA, SPPL3, IDH1, ZSCAN4, ELANE, CACNA2D1, SLC9B2, SFRP2, CHCHD7, YWHAB, INS, HIPK2, TGFBR2, NHERF1, YWHAH, MACROH2A2, NCF2, GNA11, ADAM30, RANBP3, B2M, RPH3A, ASPN, DKC1, ACVRL1, CEP63, TBX20, GABRA6, APEX1, NEDD4, PIK3CA, TRMT2A, ARHGAP32, AGAP1, CIB1, CD55, CD38, RPL18, LINGO3, MRPS11, PTPRN, WDR36, LMNA, NCAM1, BOD1L2, CRYM, NME4, HOXC11, MAX, EMB, MILR1, SFXN1, IFNW1, GPX1, TCFL5, RDH14, LCK, CCNB2, OR13C4, CDS2, P2RX7, HNF4G, SLC39A10, UBQLN1, ARPC2, TBC1D7, PSMD3, MRPL47, RHOA, ID4, RCC2, KIF6, RDH16, GLS2, CYP1B1, RRM2, OR6T1, SLC44A1, RBFOX2, HSPA5, TEKT4, FSD1, VWC2L, KCNS2, TOR1AIP2
Column: pone.0200003.s006.txt--Unnamed_436

Genes (377): SNCA, ASF1B, OR10A6, PKN2, LIPC, NCF4, FBXW7, RIC1, IRF7, RAB33B, NLN, BANF1, GNB2, FGFR3, PTPN6, SERPINE2, RHBDD1, COX7A2, TCTN1, LCP2, NSMF, CHAF1B, NCKIPSD, S1PR2, OR2M2, PPIE, CEACAM1, ANO1, SCNN1G, UBE2K, SYT8, TGFB2, SPON2, SETD2, CDC42, SCYL2, SFN, OPRK1, CHUK, NIPSNAP2, PINX1, FOXC1, UPB1, NECTIN1, SBNO2, AXIN1, CUL5, DBR1, SLIT1, PCSK5, TGFBR1, WNK2, BCAS1, DTYMK, MAN2A1, MAPK3, ATP8B1, PLD1, VBP1, CCDC9, JAK3, LILRA5, PIP4K2B, ADRA2A, MMP19, CD44, SHROOM4, ITGB3, LBR, KIF3B, C6, SRF, BDH1, NT5C2, KCNQ3, XBP1, WDTC1, MAPK13, CHEK2, REST, IPO5, OTUD6A, CEND1, BBC3, GRIK5, SCX, TCF7L2, EGFR, SLITRK2, PALM, DYNC1I2, MTMR2, MYO1E, CRY1, KLK10, EPHA4, IFI27, COL6A3, APEX1, PIAS1, IGF2BP2, POMK, PSMD12, MRPS14, RUNX1, STXBP5, LCMT2, HDAC11, NR3C1, LIMK1, TNFRSF11A, DNM2, EHF, ITPR3, USP17L1, PSMC4, SRP54, KIF5B, SOX5, PER2, DGKD, PARK7, CFC1, PTS, SMARCB1, MSTN, FLVCR2, RAPGEF2, CCL27, APPL1, SOX11, ACVR2A, NCK1, SPIRE2, MAP4, ANAPC15, FOXF1, HSPA2, HLA-DMB, NEK9, SHARPIN, ANKRD1, HEY1, GRIK3, LRRC4B, TNFSF15, VPS36, PDE6A, NEU3, H2AZ1, CUZD1, ADM, FYRD1, HLA-F, VGF, ZNF821, TNFRSF25, CASK, DAO, TRABD2A, CNP, PRKCZ, S100A13, PAQR5, INPP5E, AGPAT1, PLCB1, CXCL11, CDK16, NPR1, BLOC1S6, RTN4, CACNA1C, ADA, CD14, CIB1, RBBP6, IFI30, RUNX3, RCC2, PNPLA8, GDF2, TTYH1, OR52L1, CHMP7, POLR3K, HESX1, PSMD9, SLC6A4, PCNT, C1QTNF12, FASTKD2, CAMK2B, IFT88, KCNK7, AGFG1, RAPH1, SYK, SCN5A, EIF4E3, H2AX, RTN4R, MRTO4, LNX1, ACADS, MAPKAP1, SIRT1, ABI1, HTRA2, HAGH, MUC7, CMKLR1, KIAA0319, SPI1, BCL11A, OBSL1, BHLHE22, CTPS1, MEF2C, PTPN2, H2AJ, SRI, IFNG, TRAF4, PPP2CA, LYG2, GATA1, MYSM1, ERRFI1, ST6GALNAC1, PRKN, NHLRC1, PTGS1, TAP2, C2CD5, BAG4, ANO3, HLA-G, CXCL10, NDUFB9, TMED2, DECR2, BTG1, DBNL, UNC13A, ARL2, MAPK9, PCBP2, FABP3, SORL1, ADORA2B, TIMM10, GPS1, ATP4B, TOM1L1, LRP4, RFX6, AP5Z1, PPP1R35, GSDMD, ANGPT1, ACER1, DVL1, SLC30A8, P2RX3, CCNQ, CHSY3, KDM2B, CFLAR, GNAT1, PTPRC, MRPS2, DMRTA2, VTN, CDK6, PKP1, SPTA1, IFT140, SDC4, USP29, FBXO5, IL1B, TLR9, ACTR8, HRH1, SDHC, CEBPE, CTSB, LMX1A, PRKAR1A, ITGA2, SPEG, NKX2-1, CORO1A, HPSE, POU2F1, ALG9, ANO6, MSI2, MAVS, LPIN1, DNAH14, GJB1, RPH3A, CHRNA7, ADAP2, TNF, SLC24A2, YWHAQ, PTPRF, GNG8, CX3CL1, RPL6, ALDH8A1, ERC1, NTRK1, KLHL6, RALGAPB, TRIM16, PTK2B, USP13, WWTR1, ADRM1, FOXH1, TPRA1, CDKN2A, HMGB2, SPOCK1, RAPGEF3, KAT7, EDN1, INSM1, POPDC1, ITGAV, DMC1, DKK1, STIMATE, PROCR, OR6C3, EIF2B5, ATP6V1G1, HACD4, MAGOHB, TOP1, NCKAP1, POMC, SDF4, SLC4A7, NR2F1, DGAT2, LDLR, PPCDC, PPP3CA, ATP5MG, TNFSF11, FOXB1, MTREX, INS, GML, HRAS, CAPN5, BFAR, RAB3A, GOLGA4, G6PD, DOCK2, CEBPB, ERBB2, GEMIN5, ARF6, DSTYK, PROM2, H2AC15, GLP1R, RUFY3, SPPL2A, FIG4
Column: pone.0200003.s006.txt--Unnamed_437

Genes (373): AK2, SYNJ2BP, SYT1, POLR2H, MGARP, SNU13, TSHB, TRIM6, WNT4, AMBRA1, CCDC14, FITM1, FBL, PNLIPRP1, OR4X1, GNA12, IFNA6, SERPINC1, ENPP2, DOCK1, PBLD, NEK7, GRIN2C, SLU7, RBP4, ITGA4, ADAM18, MBIP, CAV1, SEMA6D, PSMD9, SATB2, DLX2, TMEM17, TNFSF14, OR2T35, CCNC, APP, GH2, PDHA2, BAG4, WASF2, ETFA, MED12, STAT5B, PPM1B, INO80, PPT2, ARID1A, FGG, APLN, POLR3A, SPPL2B, STAT1, CCNT2, PPM1F, NKAIN1, BMPR2, AOX1, ANAPC1, TXLNA, FOXD3, GAS6, SMAD4, CCL5, EXTL1, DYRK2, DOCK6, TAF7L, SLC25A31, SELENOS, LARP4B, PDE4C, ADAP2, TMSB4Y, MMS19, ARHGAP35, RADIL, ADCY6, FZD5, BAD, FMO3, DYNAP, IL2, SPTA1, GRIN1, TF, VASP, VDAC1, SLC23A1, FGF19, MICU2, SLITRK6, NCBP1, CAMK1, ASB13, TNIP2, PLAC8, UPK1A, P2RY13, FLRT1, PKD2L1, ERF, TLL2, ROBO2, FNTB, LEF1, MAN2A1, CHEK2, MBP, NOC2L, FGFR2, EPRS1, ECM1, ARFGEF3, PHF20, PSMD7, SERPINF1, CNEP1R1, KCNE3, IL6, E2F7, IMPDH2, ADRB2, RAP1A, SHANK1, LASP1, CAP1, NKD2, PDPN, SLC27A5, DEFB134, OR10A2, CHRNA9, PDGFRA, NUP62, VAMP3, FAP, YIPF6, PSME3, TYR, PAOX, SLC66A1, CAPZA1, MYF6, PLCE1, LMX1B, PES1, LAT, DAB2IP, RPL28, BCL10, OR52E8, KIFAP3, COL13A1, PER2, CAB39, ATG5, MYOC, NLRP2, SPATA22, CD300A, LRSAM1, KCNJ6, AURKB, IPMK, CHAD, CHRNG, HTR3A, YWHAE, DENND1A, DDN, CDKL2, GYS1, SHOX2, CLDN2, PSMB3, VAX2, CDK5, PHF12, INHBA, LRRC52, ADA, UQCR10, IGFBP5, CAMK2D, TNF, TRIM28, YWHAH, DNM2, RHOXF1, NRN1L, B4GALT1, CDK9, GMCL2, GOT2, KCNIP1, SEMA6C, COA1, TRPC4AP, INSR, TSPO, RORA, MYL12A, FER, PRLR, RPGR, TIAM1, AXL, ABCA1, WNT3A, CCNB1, RPS3A, UQCR11, CHAMP1, CACNB4, NFKBIA, EPB41L1, NUP54, NCSTN, CDKN1A, EDNRA, HCST, AJUBA, TULP3, JMY, PDXP, KDM4A, CMTM8, AKNA, SON, SMAD3, IRF3, IMMP1L, AVPR1A, DPF3, NTMT1, KNOP1, OR10H2, CDCA2, H2AB2, KRT77, KATNB1, FZD6, GNAO1, STAC, MUC3B, IRF2, MAGEE1, CALM3, ZC3H12A, TIMP2, POLR3K, IST1, ELOVL4, KDM4C, BNIP3, SCN3A, TNFRSF10A, SIRT1, GRIP1, TDRD9, SNCA, ADAR, KCNG4, GSDMC, ALG12, SCYL2, OR5B21, VWC2L, CHCHD2, SCAI, ULBP3, PSMD4, APOBEC3H, FARSB, GRIA3, PRKD1, MFGE8, CAPN13, EREG, GPS1, L1CAM, HSF1, SERPINF2, NADK, PGAM4, LRRC8B, UBXN4, KISS1, CCL16, ASCL3, RAB3C, CRLS1, LPXN, NME9, SNX33, CDK2, HOXC10, BEST3, SRR, MRPL28, ABL2, NOG, PRKCZ, UCHL5, RORC, CDH3, DMGDH, PINX1, FGB, NCK1, FRK, PML, MAPK1, BACE1, PLSCR4, CELA1, MINK1, RNF13, CNIH2, MRGPRX2, PRKCD, ITCH, TTLL5, PEA15, KCNA6, PINK1, SLC26A2, SEMA3A, TAL1, KIF2B, NTN3, PTGER4, SPATA31A5, PPARG, ALOXE3, TPX2, PKIA, DRD1, NQO1, REL, ASF1A, ACOT8, RHEB, PLK3, SPTBN2, ETV4, PAK1, HCRTR2, FOXJ1, PACSIN2, HOXA11, NOS1, PTX3, UGT2B4, FGF10, ATP6V1H, RAB7A, ADCYAP1, PMEPA1, POLG2, GPCPD1, IFI6, IL17RA, SLC30A8, TRAP1, OR4F17, ARHGEF10, AMBP, SASH1, MARK1, RPL6
Column: pone.0200003.s006.txt--Unnamed_438

Genes (374): STAR, TPI1, PSPN, ARHGAP9, IL3RA, ACE, TRPV3, MYPOP, CDK5, YES1, CACUL1, LNX2, NR4A1, EFNA2, SERPINF2, CRMP1, RPS6KA5, SERPINE1, ASCL1, RAMP2, NCOA1, HAUS8, THBS2, CD24, PDPN, SNRPB2, MAD2L1BP, KCTD17, ADAM23, COQ9, SEMA6C, CH25H, KDM3A, WDPCP, AMOT, RFTN1, GOT1, HLA-DRB4, SMAP1, SERPINH1, IL20RB, PRKCQ, TUBB1, IFT46, LRFN1, KCNJ15, SLC17A6, INSRR, CATSPERD, PRKAG2, IFNGR1, GTF2IRD1, HTR6, PRKCD, CRYZL1, CNGA2, BRCA1, NSMF, OIP5, EHD3, ZCCHC9, SLC25A37, TBC1D8, GCNT1, NME1, WDR77, LRRC15, RBM14, MUL1, GRM7, KNG1, MVK, SPAST, EGF, LAMP2, GNB1, ALPL, CARMIL2, C2CD4C, SNAP29, TAAR1, OCRL, ATG16L1, HECTD3, KHK, MIDN, CTTN, PLA2G5, FLRT2, HNRNPDL, LDAH, UBR5, ZEB2, PSMD14, BLK, EIF3J, LIPG, GOSR2, ISL1, CD300LG, TMEM132A, AQP2, GPD1L, MMUT, KCNH3, NCMAP, COLEC11, TIMM23, CPT1A, TNFSF4, ERBB4, RPL13, RARA, SFRP1, TRAF2, ATP6AP2, PYDC1, CPEB1, NEDD4, CLCA4, HSPA2, CALHM5, ESRRG, LGALS1, NCBP2, BHLHA15, PSKH1, SLC27A1, CLTB, GABBR1, TTN, DDX3X, IPO4, INS, ORM1, LCP1, TLE5, DPP3, TUBGCP5, SLCO4A1, PAFAH1B1, DRD2, SFN, HNRNPK, ITGB5, KIF1A, OR5AN1, RND3, EIF3E, ACVR1B, HMGB1, SHC1, TAC4, CADM4, NF2, HEY1, ATXN3, REEP2, F2R, GBF1, CHRND, SLC6A1, WDR75, AADAT, OR2I1, CHRNA4, TNRC18, KCNS2, TCIM, PRAMEF7, NPPC, GEMIN4, CPM, ATP6V1G2, PDE12, FGFR1, SPINK2, BAK1, CTNNA1, GOLPH3, IL6R, ATP7A, RASA1, TCF7, COBL, EIF4H, LIN7C, FOXJ1, ICAM1, PRP4K, GRIN1, SRGAP2C, PAK3, MED13, KLF6, MICAL1, PSMD3, ACSM6, ACOX1, PRPF8, TXNIP, PML, NFE2L3, CNOT7, MYC, CALM3, CKMT2, ATP6V1B1, SLC8A3, WDR45B, SESN2, HFE, VASN, OR5D13, FGF2, PARP4, H4C12, H2BC12L, PSMB5, GNA11, RBM5, GCK, BBS4, DCTN2, SLITRK6, SPATA18, FOXA3, KIF27, NCBP1, LRAT, AP2M1, SP100, DICER1, NUP54, OR4C16, LYL1, ITGAX, RBFOX1, CERT1, ATG5, ENC1, ECM1, RNF111, CPS1, TRPC5, CRACR2B, ADORA1, ECM2, MEF2C, NR5A1, TGFB1, THBS1, ROR2, PIGC, MSLN, FANCI, LMO1, TIMM10B, SEC16B, ACE2, FPR1, NOS1, MARK1, BARHL2, ESR1, SNRNP200, BLOC1S1, NAIF1, DHFR, KLB, IL10, SYNE2, TP63, HTR1E, OTOF, PARP1, RELA, FAT3, LGR5, DLX1, NDFIP1, HTRA2, RNPS1, EMX1, SH3GL2, LHX5, ALDH1A3, ANKRD23, STRC, FGF14, RBM22, SRGAP3, GPR183, MTFR2, PREP, ENO1, ZACN, CTNNB1, LMO4, ZFPM1, CNOT6L, INHBB, TIRAP, CASQ1, TMED10, NRBP2, PDE5A, MIB2, TSSK6, DGKQ, BAX, ARHGEF5, STX3, NOL3, EFEMP1, BCR, PECAM1, RIMS2, MAGI2, RAB27A, OAS1, NCAPG, CNOT9, PARD6G, FGFR3, ARHGEF1, ADAMTSL2, SLC11A1, DVL1, RAB1A, ING2, ATP8A2, CAND1, LRP6, IRF8, CLN3, CAV1, ATP1A3, ZFAND6, KLF10, STX5, SEZ6, TGFBR2, IGF1R, DLX5, MAN2A1, GFM1, P2RX7, ALOX5, OXCT2, SEMA6A, PABPC4, ANK2, KRT6C, MYL6, PRDX6, TPP1, MCM8, TADA2B, CREBBP, BRD2, SMARCB1, GRIA1, DUOX1, GINS4, PDPK1, ATP9A, RAB13, POLR2E, RPGRIP1L, AFAP1L2, KCNS3, NT5E, TMF1
Column: pone.0200003.s006.txt--Unnamed_439

Paper: PMC6049916 (part 99 of 145)
